Paper: PMC3287840
Gene lists read by software from the paper's tables and supplementary files (Rummagene). Names were converted to human gene symbols, whatever the organism studied; row order is not kept.

Column: 1753-6561-5-S9-S116.nxml--Gene
Caption: (Figure 5). Before adjusting for population stratification, for all methods, three causal genes (KDR, FLT**1**)  Number of replicates with true discovery for the causal genes before and after PCA adjustmentARNTELAVL4FLT1FLT4HIF1AHIF3AKDRVEGFAVEGFC
Genes (9): ELAVL4, HIF1A, ARNT, VEGFC, HIF3A, KDR, FLT1, FLT4, VEGFA
